Paper: PMC5528925
Source: Rummagene, which extracts columns of genes from supplementary tables. Genes are given as human symbols even where the study used another organism, and not in the table's order.

Column: MOL2-10-024-s005.xlsx-Sheet1-Unnamed_1
Caption: Supplementary data  Click here for additional data file
Genes (99): AARS1, ACADSB, ACAT1, ALDH6A1, ALDH9A1, ANXA2, ARPC4, ASAH1, CALR, CAPN2, CDC37, CFL1, CGN, CHCHD3, CYB5A, CYB5R1, CYB5R3, DDOST, DDX19B, DDX21, DDX3X, DDX5, DDX6, DKC1, DNAJA1, DNPEP, EIF4G1, FAM162A, G3BP2, GDI2, GLUD1, HNRNPH2, HP1BP3, HSDL2, HSPH1, IDH3A, IMMT, IPO5, ITGB1, KARS1, KRT18, LCP1, LRRC59, MACROH2A1, MCCC2, MIA3, MSH2, MT-CO2, MYL6, NDUFA8, NDUFB10, NDUFS1, NDUFS3, NOP58, NPEPPS, OCIAD1, OPA1, PDCD4, PDIA6, PFKL, PFN1, PGK1, PGM1, PHB2, PKP3, PNP, PPP2R2A, PRDX4, RAB10, RAD50, RBBP4, REEP5, RPL27, RPN1, RPN2, SCCPDH, SERBP1, SERPINA3, SERPINH1, SLC25A24, SND1, ST13, STT3A, TARS1, TLN1, TM9SF2, TMED2, TMED7, TMED9, TOP1, TPT1, TUFM, UGDH, UQCRC1, UQCRC2, UQCRFS1, VASP, YBX1, YTHDF3
